Gene lists read by software from the paper's tables and supplementary files (Rummagene). Names were converted to human gene symbols, whatever the organism studied; row order is not kept.

Genes (13): SP1, IRF4, E2F1, JUN, ZNF143, STAT3, HIF1A, YY1, NANOG, CREB1, NR3C1, EGR1, MYC
Column: elife-49416-supp1.xlsx-Table_S4_TFs_in_CPT_reg_genes-Unnamed_1
Caption: was altered in Irf4-/- cDC2 s with restored expression of Irf4 (Dox) (Figure 5A; **Supplementary file 1**)  Tables of transcriptional profiling (RNAseq).Supplementary Table 1: Genes altered by CPT treatment of cDC2 Table shows genes altered in CPT-treated splenic cDC2 cells. RNAseq data was analyzed by DESeq2 using a FDR < 0.05 multiple testing correction. Columns indicate gene symbol; chromosome; start and end positions of the gene; chromosome strand; stable Ensembl gene ID; description of gene; mean read counts for CPT-treated WT (CPT), untreated WT (UN), doxycycline-treated Irf4-/- (DOX), Irf4-/- (IRF4KO), and WT littermate (WT) cDC2 cells; fold change for CPT-treated versus untreated (FC); the log2-transformed fold change (log2FC); and the corrected p-value (FDR). Supplementary Table 2: Genes altered in Irf4-/- cDC2 Table shows genes altered in splenic cDC2 cells from Irf4-/- mice. RNAseq data was analyzed by DESeq2 using a FDR < 0.05 multiple testing correction. Columns indicate gene symbol; chromosome; start and end positions of the gene; chromosome strand; stable Ensembl gene ID; description of gene; mean read counts for CPT-treated WT (CPT), untreated WT (UN), doxycycline-treated Irf4-/- (DOX), Irf4-/- (IRF4KO), and WT littermate (WT) cDC2 cells; fold change for CPT-treated versus untreated (FC); the log2-transformed fold change (log2FC); and the corrected p-value (FDR). Supplementary Table 3: Genes altered in IRF4 overexpressing Irf4-/- cDC2 Table shows genes altered in splenic cDC2 cells from Irf4-/- mice that had been treated with doxycycline to over-express IRF4. RNAseq data was analyzed by DESeq2 using a FDR < 0.05 multiple testing correction. Columns indicate gene symbol; chromosome; start and end positions of the gene; chromosome strand; stable Ensembl gene ID; description of gene; mean read counts for CPT-treated WT (CPT), untreated WT (UN), doxycycline-treated Irf4-/- (DOX), Irf4-/- (IRF4KO), and WT littermate (WT) cDC2 cells; fold change for CPT-treated versus untreated (FC); the log2-transformed fold change (log2FC); and the corrected p-value (FDR). Supplementary Table 4: Transcription factor networks derived from CPT-regulated genes. Table shows transcription factor networks generated using genes differentially expressed in CPT-treated cDC2 cells. Networks were generated using GeneGo’s MetaCore software. Columns contain network number; transcription factor driving network (Network); gene ontology (GO) processes that are enriched for the network; total number of genes (nodes) in network; number of input differentially-expressed genes (seed nodes) in network; number of canonical pathways in the network; the p-value for the network (p-Value), the z-score (zScore) indicating the number of SDs from the mean for the network, and the z-score corrected for the interactions of non-seed nodes (gScore) for the network. Supplementary Table 5: Transcription factor networks derived from genes differentially expressed in Irf4-/- cDC2. Table  [...]

Genes (17): NR3C1, CREB1, YY1, MYC, STAT3, STAT1, E2F1, NFKB1, JUN, SPI1, PPARG, GATA1, NANOG, HIF1A, SP3, SP1, EGR1
Column: elife-49416-supp1.xlsx-Table_S5_TFs_from_IRF4KO-Unnamed_1

Genes (18): E2F1, NANOG, PPARG, SPI1, MYC, NFKB1, NR3C1, JUN, YY1, GATA1, SP3, STAT3, EGR1, STAT1, SP1, HIF1A, CREB1, SOX2
Column: elife-49416-supp1.xlsx-Table_S6_TFs_from_DOX_reg_genes-Unnamed_1

Genes (19): VDR, SP1, MYC, CREB1, STAT1, JUN, PPARG, NFKB1, SP3, SMAD2, SMAD3, GATA1, NR3C1, MYOG, STAT3, SPI1, HMGB2, HIF1A, ETS1
Column: elife-49416-supp1.xlsx-Table_S10_TFs_in_common_genes-Unnamed_1

Paper: PMC7000221
